Source: Rummagene, which extracts columns of genes from supplementary tables. Genes are given as human symbols even where the study used another organism, and not in the table's order.

Genes (5): ODC1 RRM2 SAT1 SMOX SRM
Column: fonc-09-00681.nxml--Gene_symbol
Caption: of these genes as deduced from patient gene expression microarray data is given in **Table 1**  Fold change values for metabolic genes in patient tumor samplesSRMODC1SMOXRRM2SAT1

Genes (6): ODC1 RRM2B SAT1 SAT2 SMOX SRM
Column: Table_1.XLSX-Table_S5-Unnamed_7
Caption: normal samples. Consequently, we identified 2012 up-regulated genes and 1373 down-regulated (FDR < 0.05; **Table S1**)  Click here for additional data file

Genes (6): ODC1 RRM2 SAT1 SMOX SMS SRM
Column: Table_1.XLSX-Table_S6-Table_S6_Bioprofiler_analysis_results_for_the_key_genes
Caption: normal samples. Consequently, we identified 2012 up-regulated genes and 1373 down-regulated (FDR < 0.05; **Table S1**)  Click here for additional data file

Paper: PMC6682621
